Source: Rummagene, which extracts columns of genes from supplementary tables. Genes are given as human symbols even where the study used another organism, and not in the table's order.

Genes (32): AAAS COPS3 EDC4 IKBKG MAP1LC3B MIA3 MKI67 NOC2L NUP107 NUP133 NUP153 NUP155 NUP160 NUP188 NUP205 NUP210 NUP214 NUP50 NUP54 NUP58 NUP62 NUP85 NUP88 NUP93 NUP98 PRKCI RANGAP1 RPRD2 SUMO1 TBC1D15 TCOF1 TPR
Column: marinedrugs-23-00108.nxml-Table_1-Protein_Name

Paper: PMC11943847
